Gene lists read by software from the paper's tables and supplementary files (Rummagene). Names were converted to human gene symbols, whatever the organism studied; row order is not kept.

Genes (1624): AAAS, AAR2, ABCA12, ABCB1, ABCG2, ABCG4, ABI3, ABL1, ABLIM1, ACER2, ACHE, ACOT2, ACOT6, ACOXL, ACP5, ACSBG1, ACSBG2, ACSF2, ACSM3, ACTBL2, ACTG2, ACTL10, ACTN4, ADA2, ADAD2, ADAMDEC1, ADAMTS19, ADAMTSL2, ADCK1, ADCY4, ADCYAP1R1, ADGB, ADGRA1, ADGRE2, ADGRE3, ADGRG3, ADGRG6, ADGRL4, ADIPOQ, AFF3, AFF4, AGO1, AGR2, AHCYL2, AKAP12, AKAP19, AKNA, AKR1B15, ALDH1A1, ALDH1L2, ALDH3A1, ALG9, ALKBH2, ALPG, ALPI, ALPK3, ALPL, ALX1, ALX4, AMOTL1, AMT, AMY2A, AMZ1, ANAPC7, ANGPTL6, ANK1, ANK3, ANKLE1, ANKRD30B, ANKRD30BL, ANKRD45, ANKRD55, ANKS1B, ANLN, ANO7, ANP32B, ANP32D, AOAH, AOC1, AP1M2, AP1S1, APBB2, APOBEC3C, APOC4, APOL1, APOL4, APP, AQP8, ARGFX, ARHGAP22, ARHGAP33, ARHGAP45, ARHGDIB, ARHGEF28, ARHGEF3, ARHGEF4, ARK2C, ARL14EP, ARL6, ARL9, ARLN, ARMC3, ARNT, ARPC5L, ARPIN, ASAH1, ASAH2, ASB10, ASB15, ASCC2, ASPM, ATF3, ATL1, ATOX1, ATP13A4, ATP13A5, ATP2C2, ATP4B, AZGP1, B3GALT5, B3GNT7, B4GALT7, BAIAP2L2, BANF2, BATF2, BCAS4, BCAT1, BCDIN3D, BDH1, BDKRB2, BDNF, BEST1, BEST2, BEST3, BIN3, BLNK, BLTP2, BMAL2, BMF, BMP10, BNIP5, BOLL, BPIFB2, BPIFB6, BRDT, BRINP3, BRMS1, BSPRY, BTBD17, BTNL8, BUB1B, C10orf105, C10orf71, C10orf90, C11orf97, C12orf43, C14orf39, C1QTNF1, C1orf115, C20orf203, C22orf31, C22orf42, C2CD4A, C3orf18, C3orf22, C3orf52, C3orf80, C4orf51, C5AR2, C5orf58, C5orf63, C6orf132, C7orf33, C9orf152, CA5A, CA8, CABLES1, CABLES2, CABP4, CALB1, CALCB, CALCR, CALHM3, CALHM6, CAMK2A, CAPG, CAPN9, CARD14, CARS2, CASP10, CASP14, CASQ2, CATIP, CBFA2T3, CBLIF, CBR3, CCDC149, CCDC172, CCDC182, CCDC183, CCDC192, CCDC60, CCDC68, CCK, CCL22, CCN4, CCR4, CCR6, CCR7, CCR9, CCSER1, CCT8, CD247, CD300H, CD5, CD74, CD79B, CD86, CD8A, CD93, CDAN1, CDH18, CDH26, CDH4, CDHR2, CDHR4, CDKN2D, CDRT15L2, CDYL2, CEACAM16, CENPF, CENPU, CEP112, CERK, CES3, CES4A, CFAP206, CFAP298, CFAP36, CFAP73, CFAP92, CFDP1, CFL2, CFLAR, CFTR, CGA, CGB5, CHAT, CHD1L, CHD3, CHMP4C, CHMP7, CHODL, CHRDL2, CHRNA3, CHRNA9, CHRNG, CHST10, CHST15, CIB4, CIDEA, CIMIP1, CIMIP4, CIZ1, CLDN14, CLDN25, CLEC14A, CLEC16A, CLEC18B, CLEC19A, CLEC2L, CLGN, CLIC6, CLIP4, CLK4, CLN5, CLPSL1, CLPSL2, CLRN3, CLVS1, CLXN, CMKLR1, CNR1, CNTN1, CNTN2, COBL, COL18A1, COL19A1, COL21A1, COL2A1, COL4A3, COL9A1, COPS4, COPS7B, CORO1B, CORO2A, COX7A2L, CPA6, CPD, CPLX4, CPN1, CPNE5, CPT2, CREBZF, CRHBP, CRIP2, CRIPTO, CRLF3, CRNKL1, CRYBB1, CRYBB2, CRYGB, CRYGC, CSF1R, CSF2RB, CST6, CSTL1, CTLA4, CTNNA2, CTRB1, CTSF, CTSG, CTU1, CTXN2, CUEDC2, CUZD1, CWH43, CXCL9, CYB5R4, CYP27C1, CYP2E1, CYP7B1, CYSRT1, CYTH1, CYTH2, CYTH4, DAG1, DAPK1, DAPP1, DBH, DBN1, DCAF4L2, DCT, DCUN1D1, DDAH1, DDC, DDX19B, DDX4, DEF8, DEFB121, DEMA1, DENND2A, DEPTOR, DGKD, DGKZ, DHRS4, DHX37, DICER1, DIPK1A, DLG1, DLG2, DLGAP5, DLK1, DLST, DMD, DMP1, DMTN, DNAAF1, DNAH11, DNAH7, DNAJB1, DNAJB13, DNAJB8, DNAJC1, DNASE1L3, DNMT3B, DNPH1, DOC2A, DOCK10, DOK6, DOP1A, DPEP1, DPEP2, DPEP2NB, DPY19L1, DPY19L2, DRC11, DRC11L, DRGX, DSC2, DSC3, DSCAM, DSCAML1, DSCC1, DSG1, DSG2, DSG3, DSN1, DSPP, DTWD2, DUSP18, DVL3, DYDC2, DYM, DYNLRB2, EBNA1BP2, EDAR, EFCAB3, EGFL7, EGFLAM, EHD2, EHD3, EID2, EIF2AK3, EIF2S3B, EIF4E1B, EIF5A2, EIPR1, ELAVL2, ELAVL3, ELAVL4, ELF3, ELFN2, ELMO1, ELOVL7, EML2, ENG, ENPP2, ENPP6, ENPP7, ENTPD3, ENTREP1, EPB41L1, EPB41L2, EPB41L4B, EPB42, EPDR1, EPHA4, EPHX1, EPHX4, EPN3, ERI3, ERICH2, ERMP1, ESCO1, ESCO2, ESD, ESM1, ESR1, ESR2, ESRRB, ESRRG, ETFBKMT, ETS1, EVPLL, EYA4, F5, FABP7, FAM107A, FAM107B, FAM110B, FAM111B, FAM124B, FAM133B, FAM151B, FAM163A, FAM163B, FAM169A, FAM178B, FAM181B, FAM20A, FAM32A, FAM3B, FAM53C, FAM81B, FBLL1, FBP2, FBXL4, FBXO32, FBXO43, FCGR3B, FCN3, FERD3L, FFAR4, FGD3, FGD4, FGF14, FGF17, FGF23, FGF5, FGG, FGL1, FGR, FH, FHIP2A, FIGLA, FLT3LG, FMO1, FMOD, FN3K, FNBP1L, FOXL1, FOXN1, FOXN3, FOXR1, FOXRED1, FREM1, FRMD1, FRMPD2, FXN, FXR1, FXYD1, FZD5, FZD6, GABRA5, GABRB3, GABRG3, GADL1, GALNT12, GALNT13, GALNT15, GALNT6, GALNTL5, GAPT, GAREM1, GARIN3, GAS2, GAS2L3, GASK1A, GASK1B, GAST, GCH1, GCK, GCM1, GCNT1, GDA, GDF15, GET1, GFRA1, GGACT, GGT5, GHR, GHRHR, GIGYF2, GIMAP5, GIMAP7, GIPC2, GJA4, GJB3, GJB4, GKN1, GLB1L, GLIPR1L1, GLIPR1L2, GLP2R, GLT6D1, GLYCTK, GMFG, GMPPB, GNA14, GNAS, GNG4, GNG7, GOLGA4, GOLGA6L2, GOLGA8A, GOLPH3L, GORASP2, GP9, GPA33, GPATCH4, GPATCH8, GPR142, GPR149, GPR160, GPR55, GPR6, GPR62, GPRC5A, GPRC5B, GPRIN3, GPSM2, GRAMD1B, GRAP2, GRB7, GRIK4, GRIP1, GRK2, GRK7, GRM1, GRM4, GSTA1, GSTA2, GSTP1, GTF2B, GTSF1L, GUF1, H1-8, H4C5, HABP2, HAMP, HAND1, HAO1, HAO2, HAVCR1, HAVCR2, HBS1L, HECW2, HEMK1, HESX1, HGH1, HIVEP3, HK1, HKDC1, HMSD, HNF1A, HNRNPA1L2, HOATZ, HOPX, HOXA1, HOXA10, HOXA5, HPD, HSD17B3, HSH2D, HTR3A, HTR3B, HTR3C, HTR3D, HTR3E, HTR4, ICAM3, IER5, IFNG, IFT56, IGFBP1, IGFBP2, IGFBPL1, IGFL2, IGLL1, IGSF5, IKZF1, IL12RB1, IL17B, IL21, IL22RA2, IL26, IL31, IL31RA, IL5, IMPDH1, INHBA, INSL4, INSL5, IQCF2, IQCJ-SCHIP1, IQGAP2, IRF5, IRGC, IRGM, ITGAV, ITGB2, ITIH1, ITIH3, ITM2B, ITM2C, ITPRID1, JDP2, JPH3, KALRN, KANK4, KANSL3, KBTBD13, KCNA3, KCNAB1, KCNAB2, KCNE4, KCNIP1, KCNJ1, KCNJ16, KCNK1, KCNN2, KCNN3, KCNU1, KCTD14, KCTD2, KIF12, KIF16B, KIF3B, KISS1, KLC2, KLHDC1, KLHL24, KLHL36, KLHL6, KLK11, KLK2, KNCN, KPNA5, KPNA7, KRT24, KRTAP10-1, KRTAP10-10, KRTAP10-11, KRTAP10-7, KRTAP12-2, KRTAP12-3, KRTAP12-4, KRTAP13-3, KRTAP19-4, KRTAP19-5, KRTAP19-7, KRTAP20-4, KRTAP24-1, KRTAP6-2, KRTAP6-3, L1TD1, L3MBTL1, L3MBTL2, L3MBTL3, LAPTM5, LARP1, LARP1B, LAX1, LCLAT1, LCN1, LCN10, LCN15, LCN2, LCN6, LCN9, LCP1, LDB3, LDHAL6A, LDHD, LGALS13, LGALS7, LGALS8, LIMA1, LIMK2, LIMS2, LIPH, LMNTD1, LMTK3, LNPK, LOC400499, LOXHD1, LRAT, LRGUK, LRMDA, LRP1B, LRRC10, LRRC15, LRRC32, LRRC34, LRRC36, LRRC43, LRRC47, LRRC61, LRRIQ4, LRRTM3, LRTM1, LY75-CD302, LYPD6, LYST, LYZL2, M1AP, MACROH2A2, MAEL, MAJIN, MAML1, MANBA, MANEAL, MAP1S, MAP3K7CL, MAP7, MAPK13, MAPK8IP2, MAPKAP1, MAPRE2, MAPRE3, MARK3, MARVELD1, MAS1, MAST3, MAST4, MATCAP2, MATN2, MBD2, MBNL1, MBP, MC1R, MCF2L, MCHR1, MCM5, MCOLN3, MCTP2, MDFI, MDFIC, MECOM, MEDAG, MEI1, MEI4, MEIG1, MEIKIN, MELK, MEST, MFAP3L, MFF, MGAT4D, MGRN1, MIA3, MICAL3, MINDY4B, MINPP1, MIOX, MITF, MKS1, MLC1, MLLT1, MMP12, MMP15, MMP7, MOCOS, MOGAT1, MOK, MON1A, MORF4L1, MORN3, MPP2, MR1, MRAP2, MRAS, MRGPRX3, MROH5, MRPL11, MRPS14, MRPS35, MRTFB, MS4A15, MS4A3, MSL3B, MST1R, MT1G, MT1HL1, MT2A, MTFMT, MTPN, MTUS1, MYADM, MYCT1, MYH2, MYH7, MYL10, MYL12A, MYL2, MYLIP, MYMK, MYO15A, MYO16, MYO1H, MYO5C, MYO7B, MYOC, MYOCOS, NAA60, NAPEPLD, NARS2, NAT1, NAT8, NATD1, NBEAL2, NCKAP1L, NCKIPSD, NCOA4, NDFIP1, NDST3, NDST4, NDUFC2-KCTD14, NEIL1, NENF, NEURL3, NEUROD6, NEUROG1, NFAM1, NFATC2, NFATC2IP, NFIB, NGRN, NHLRC1, NHSL1, NHSL3, NIBAN1, NIBAN3, NIFK, NKPD1, NKX2-3, NKX2-5, NKX6-3, NLE1, NMBR, NMNAT3, NMS, NOC3L, NOCT, NOD2, NODAL, NOS3, NOSTRIN, NOX3, NPAP1, NPL, NPPC, NPS, NPVF, NR2E1, NR5A2, NRAP, NRARP, NRG1, NRIP3, NRROS, NRSN1, NRXN3, NSG2, NSUN4, NT5C3B, NTN4, NTRK2, NTSR2, NUP35, NVL, NWD1, NXNL1, NXPE2, OASL, OBP2B, ODF1, OPALIN, OPRK1, OR10A7, OR10AD1, OR10G2, OR10G3, OR10H5, OR10P1, OR13C3, OR14I1, OR1J1, OR1J4, OR1L8, OR1M1, OR1S1, OR2K2, OR2T11, OR2V1, OR4D6, OR5M3, OR5M8, OR5M9, OR6C1, OR6C65, OR6F1, OR8B4, OR8H3, OR8S1, OR8U3, OR9A4, OR9Q2, ORAI1, OSBP2, OTOA, OTOF, OTOR, OTOS, OTP, OTUB1, P2RY6, PACS2, PACSIN1, PACSIN2, PADI4, PADI6, PAFAH1B2, PAIP1, PAIP2B, PAK5, PAK6, PALM2AKAP2, PAPLN, PAQR3, PARL, PARM1, PARP1, PAX4, PAX6, PBK, PCARE, PCBP3, PCDHA13, PCDHB1, PCDHB13, PCDHB4, PCDHB8, PCDHGA3, PCDHGB2, PCDHGB3, PCLAF, PCLO, PDE11A, PDE1C, PDE4C, PDE4D, PDGFC, PDGFRB, PDK4, PDPN, PDXK, PDYN, PDZRN4, PEBP4, PENK, PEX26, PGBD2, PGC, PGLYRP2, PGPEP1L, PHACTR3, PHF24, PHKG2, PHLDB2, PICALM, PIGC, PIP5K1B, PITX2, PKD2, PKIB, PLA2G12B, PLA2G4C, PLA2G4E, PLA2R1, PLAAT1, PLAT, PLBD1, PLCG2, PLCH1, PLEKHA1, PLEKHA3, PLEKHG1, PLOD2, PLTP, PLXNC1, PMP22, PNLIPRP3, PNOC, PNP, POC5, PODNL1, POFUT3, POLR1F, POPDC3, POR, PPARD, PPARG, PPEF2, PPIL4, PPP1CA, PPP1R17, PPP1R1B, PPP1R1C, PPP2R1A, PPP2R2B, PPP2R5C, PPY, PRAMEF1, PRDM1, PRELID3A, PRKAG3, PRM1, PRODH2, PROX1, PRPF18, PRR16, PRR23C, PRR23E, PRR29, PRSS3, PRSS54, PSAT1, PSCA, PSG8, PSMA1, PSMA4, PSMC3, PSMD5, PSMD6, PSRC1, PTCRA, PTGES, PTGFR, PTH2, PTH2R, PTK2, PTN, PTPN7, PTPRE, PTPRN2, PTPRR, PTTG2, PUS7, PXDNL, PXMP4, PYDC1, PYGM, QPCT, QRFP, QRFPR, R3HDML, RAB34, RAB37, RAB40B, RAB5C, RABGAP1L, RAD9A, RAI14, RALGPS1, RALYL, RAP1GAP2, RAPGEF4, RAPGEF5, RASGRF2, RASSF5, RASSF6, RBFOX3, RBM42, RBM45, RBP4, RCAN1, RCBTB2, REC114, RFFL, RFPL1, RFPL3, RGCC, RGR, RGS14, RGS3, RGS4, RGS8, RGS9, RHOBTB2, RHOH, RHOT1, RIPOR2, RIT2, RNF122, RNF14, RNF144B, RNF17, RNF183, RNF19A, RNF215, RNF224, RORA, ROS1, RP9, RPAP1, RPEL1, RPGRIP1, RPL22L1, RPL37, RPLP1, RPS14, RPS26, RPS3A, RPS6KL1, RRAS2, RRN3, RSPO2, RSRC1, RTCB, RTP2, RUBCNL, RUFY1, RXRA, RXRG, RYR2, S100A13, S100B, SACK1A, SACK1D, SAG, SAMD12, SARDH, SCART1, SCCPDH, SCGB2B2, SCGB3A1, SCN5A, SCN7A, SCRN2, SCTR, SDR16C5, SEC14L2, SEC14L4, SEC14L6, SEL1L2, SEL1L3, SELE, SELENOW, SEMA3B, SEMA4C, SEMA6B, SENP2, SENP5, SEPTIN3, SEPTIN9, SERINC2, SERPINA5, SERPINB2, SERPINB5, SERPINB6, SERPINB7, SERPINC1, SESTD1, SETSIP, SF3B1, SFSWAP, SGCB, SGCG, SGK1, SGK2, SGPP2, SH2D1B, SH2D3C, SH2D4B, SH3BGR, SH3BGRL2, SH3GLB2, SHF, SHISAL1, SHISAL2A, SHMT1, SIAH3, SIGLECL1, SIK3, SIM1, SIMC1, SIN3B, SIRAL2, SKAP2, SKOR1, SKP1, SLA, SLA2, SLAIN1, SLAMF1, SLC10A4, SLC11A1, SLC12A3, SLC12A4, SLC12A5, SLC13A1, SLC14A2, SLC16A3, SLC17A2, SLC19A1, SLC1A6, SLC22A12, SLC22A14, SLC22A2, SLC22A8, SLC25A13, SLC25A18, SLC26A5, SLC29A1, SLC2A13, SLC2A6, SLC35D4, SLC35F6, SLC35G2, SLC37A1, SLC38A10, SLC38A7, SLC38A8, SLC41A3, SLC44A3, SLC47A2, SLC4A10, SLC5A10, SLC61A1, SLC6A15, SLC6A2, SLC7A14, SLC7A2, SLC7A9, SLC8A3, SLCO1A2, SLCO4A1, SLCO5A1, SMAD3, SMAD4, SMARCD3, SMIM21, SMIM31, SMIM5, SMPD3, SMPDL3A, SMYD5, SNCAIP, SNED1, SNIP1, SNORC, SNRPD1, SNX10, SNX15, SNX20, SORBS1, SORBS2, SORD, SORL1, SOS2, SOX6, SPACA3, SPACA4, SPATA19, SPATA31D1, SPATS2, SPC24, SPHKAP, SPINK13, SPMIP6, SPMIP9, SPO11, SPOCK2, SPSB4, SPTSSB, SRC, SRI, SRL, SRMS, SRP9, SRPRB, SRSF4, SSH1, SSR2, SSTR1, SSTR2, SSTR3, ST18, ST6GALNAC1, ST6GALNAC4, STAB1, STAT2, STEAP1, STEAP4, STK17A, STK31, STMN4, STON2, STOX1, STPG3, STX11, STX4, SUDS3, SULF2, SULT1C2, SUN3, SUN5, SUPV3L1, SVOPL, SYBU, SYCP1, SYK, SYNJ2, SYNPO, SYPL2, SYT1, SYT3, TAB2, TAC1, TAC3, TACC1, TACC2, TACR2, TAF6L, TAGAP, TAGLN, TAOK2, TAOK3, TARBP1, TAS1R1, TAS1R3, TAS2R39, TAS2R40, TAS2R41, TBATA, TBC1D10C, TBC1D14, TBC1D28, TBC1D2B, TBC1D30, TBCA, TBX1, TBX10, TBX20, TBX4, TCF4, TCF7, TCHP, TCTN2, TDRD3, TECTA, TESPA1, TET1, TEX15, TEX19, TEX36, TEX44, TEX48, TFAP2C, TFDP2, TFF3, TFR2, TGIF1, TGM7, THRB, THTPA, TIFA, TIFAB, TJP2, TLCD4, TLR1, TLR10, TM4SF1, TM7SF3, TMC5, TMC6, TMCC1, TMCC3, TMED9, TMEM108, TMEM109, TMEM132B, TMEM134, TMEM139, TMEM150B, TMEM174, TMEM176B, TMEM196, TMEM218, TMEM219, TMEM229A, TMEM232, TMEM235, TMEM237, TMEM242, TMEM278, TMEM45A, TMEM45B, TMEM72, TMEM98, TMIGD1, TMPRSS6, TNFAIP2, TNFRSF13B, TNFRSF17, TNFSF13B, TNFSF15, TNFSF8, TNNI1, TOMM20L, TOP1MT, TOR2A, TOX3, TPBG, TPD52, TPD52L3, TPK1, TPM1, TRIM50, TRIM58, TRIM63, TRIT1, TRNAU1AP, TRPC3, TRPC6, TRPM2, TRPM3, TSC22D4, TSGA13, TSLIG3C, TSLP, TSNAXIP1, TSPAN10, TSPAN8, TSPOAP1, TSPY3, TTC22, TTC39A, TTF1, TTLL11, TTLL6, TTLL9, TUBA1C, TUT7, TWNK, TXNDC2, TXNL4A, UACA, UBALD1, UBE2H, UBE2L3, UBE3D, UBXN11, UGT1A6, UGT1A7, UGT1A8, UGT1A9, UGT2B7, UGT3A1, UGT3A2, UGT8, UHMK1, ULK2, UMODL1, UNK, UPP2, URAD, URGCP, URI1, USP10, USP18, USP2, USP30, USP39, UTS2R, UXS1, VEPH1, VHLL, VIL1, VIPR1, VKORC1, VKORC1L1, VPREB1, VPREB3, VPS13B, VPS18, VPS4A, VSIG10L2, VSTM2L, WDFY4, WDR76, WFDC1, WFDC13, WFIKKN2, WIPF3, WSCD2, WWP1, XIRP2, XKR9, XPOT, YOD1, YPEL4, ZACN, ZBTB32, ZBTB38, ZBTB46, ZBTB7C, ZC2HC1C, ZC3H11D, ZCCHC10, ZFAND4, ZFAT, ZIC5, ZKSCAN1, ZKSCAN4, ZMYM4, ZNF135, ZNF136, ZNF140, ZNF177, ZNF19, ZNF212, ZNF26, ZNF268, ZNF281, ZNF287, ZNF322, ZNF346, ZNF385B, ZNF395, ZNF398, ZNF479, ZNF534, ZNF536, ZNF540, ZNF544, ZNF549, ZNF570, ZNF575, ZNF616, ZNF619, ZNF620, ZNF639, ZNF677, ZNF689, ZNF69, ZNF704, ZNF728, ZNF776, ZNF777, ZNF782, ZNF784, ZNF799, ZNF839, ZNF93, ZNF98, ZNRF4, ZP3, ZPBP, ZSCAN12, ZSCAN18, ZSCAN4
Column: NIHMS2136570-supplement-Table_S3.xlsx-Hypomethylation-Table_S3

Genes (1787): A1CF, A3GALT2, AADACL3, AARD, ABCA7, ABCA8, ABCC11, ABCG1, ABTB3, ACAA1, ACACB, ACKR2, ACO1, ACP3, ACSL1, ACSM2A, ACSM4, ACSM5, ACTC1, ACTL7A, ACTL7B, ACTL9, ACTR3C, ACYP2, ADAM22, ADAM28, ADAM29, ADAMTSL3, ADAT1, ADD3, ADGRD1, ADGRE1, ADGRF5, ADGRV1, ADIG, ADM2, ADRB3, ADSL, AFM, AGPS, AGR3, AGRP, AGXT, AHCTF1, AHNAK2, AKAP6, AKNAD1, AKR1C2, ALB, ALDH3B2, ALOX12, ALPK1, AMBN, AMMECR1, AMN, ANAPC10, ANAPC11, ANG, ANKK1, ANKRD22, ANKRD30BL, ANKRD6, ANKRD7, ANKS4B, ANXA6, AOC3, AP2M1, APEX2, APOBEC2, APOBEC3H, APOBEC4, APOC2, APOE, APOL6, AQP12A, AQP3, ARHGAP15, ARHGAP25, ARHGAP39, ARHGEF18, ARID1B, ARL1, ARL14, ARL4A, ARL6IP4, ARL8B, ARMC12, ARMC5, ARMC9, ARPP21, ARV1, ASB14, ASB18, ASCC1, ASCL2, ASGR2, ASNS, ASPA, ASPG, ASXL2, ATAD5, ATF7IP, ATG10, ATG101, ATG9B, ATP10B, ATP1A4, ATP4A, ATP5IF1, ATP5PO, ATP6V0A4, ATP6V0D2, ATP6V1H, ATP8A2, AURKC, AVPI1, B3GALT9, B4GALNT2, B9D2, BABAM1, BAGE, BAIAP2L1, BANF1, BATF, BECN1, BET1, BHMT, BICDL2, BKGD, BMP3, BMP5, BMP7, BRF2, BSPH1, BTBD16, C10orf120, C10orf88, C11orf65, C13orf42, C15orf40, C19orf38, C19orf53, C1QTNF3, C1orf198, C1orf21, C1orf226, C1orf35, C1orf87, C1orf94, C20orf204, C22orf15, C2orf80, C2orf81, C2orf92, C3orf85, C4BPB, C4orf17, C4orf54, C5AR1, C5orf24, C6orf118, C7orf57, CA1, CACNB4, CACNG1, CACNG3, CACNG5, CACYBP, CADM2, CALCOCO2, CALN1, CAMP, CAMSAP3, CAPN13, CAPN14, CAPN3, CAPZA3, CARD18, CARD9, CARTPT, CASC3, CASP4, CASS4, CATSPERE, CATSPERH, CBLN2, CCDC117, CCDC13, CCDC141, CCDC150, CCDC159, CCDC169, CCDC175, CCDC179, CCDC181, CCDC185, CCDC30, CCDC51, CCDC54, CCDC73, CCDC74B, CCDC81, CCDC90B, CCER1, CCL13, CCL21, CCL25, CCM2L, CCNA2, CCNB1, CCNB3, CCR1, CCR2, CCR3, CCR5, CCS, CD101, CD180, CD1A, CD1D, CD22, CD226, CD24, CD244, CD28, CD300C, CD300LB, CD300LF, CD3D, CD3G, CD40, CD46, CD5L, CD72, CD8B, CDC42, CDCA7, CDH1, CDH12, CDH19, CDH22, CDH7, CDK5RAP1, CDKN3, CDON, CEACAM18, CEACAM3, CELF6, CENPP, CENPS-CORT, CENPT, CEP120, CEP19, CEP63, CEP97, CEPT1, CERS3, CFAP107, CFAP44, CFAP47, CFAP53, CFAP54, CFAP61, CGB3, CGB8, CHAMP1, CHD7, CHD8, CHIA, CHML, CHMP5, CHRM3, CHRNB2, CHST4, CHST5, CHST8, CIITA, CILP2, CLCN1, CLDN1, CLDN10, CLDN15, CLDN17, CLDN18, CLDN24, CLDN34, CLDN8, CLEC17A, CLEC4C, CLEC4F, CLPB, CLRN1, CLTB, CMAS, CMKLR2, CMTM5, CMTR2, CNBD1, CNBD2, CNNM1, CNOT11, CNTNAP4, COIL, COL26A1, COL6A5, COMT, COPG1, COQ6, COX5A, COX7B2, COX7C, CPB2, CPE, CPEB1, CPEB4, CPLANE2, CPLX3, CPNE4, CPNE6, CPO, CPOX, CPS1, CPXM2, CR1, CRACD, CRCP, CRISP2, CRYAB, CRYBB3, CRYM, CSF3R, CSH1, CSMD3, CSNK1G1, CSRNP3, CTBP2, CTBS, CTCFL, CTHRC1, CTNNA1, CTXN1, CTXN3, CUBN, CUX2, CX3CR1, CXCL5, CXCR1, CXCR2, CYBC1, CYC1, CYFIP2, CYP11B1, CYP11B2, CYP19A1, CYP1A2, CYP27B1, CYP2A13, CYP2B6, CYP2C18, CYP2C19, CYP2C8, CYP2C9, CYP3A5, CYP3A7, CYP3A7-CYP3A51P, CYP4F12, CYP4Z1, CYP7A1, CYP8B1, DACT2, DAO, DAOA, DCAF10, DCAF4L1, DCANP1, DCC, DCD, DCDC2, DCTN2, DDI1, DDX27, DEFA4, DEFB112, DEFB115, DEFB116, DET1, DGKB, DHRS2, DHRS7C, DIPK1C, DIRAS3, DLG4, DMC1, DMPK, DMRTA1, DMRTB1, DMRTC2, DNA2, DNAAF4, DNAH12, DNAH17, DNAH3, DNAH9, DNAJB14, DNAJC12, DNAJC15, DNAJC17, DNAJC5B, DNAJC6, DNAL4, DNMBP, DNTTIP1, DPCD, DPEP3, DPH2, DPM2, DPP10, DPP6, DPPA2, DPPA5, DPRX, DPT, DQX1, DRC12, DRC8, DRD3, DRG2, DSP, DTNA, DTX2, DUSP11, DUXA, DUXB, DYNLRB1, EAPP, EBLN2, ECD, ECE1, ECEL1, ECHDC3, ECM2, ECRG4, ECT2, EDDM13, EDNRB, EED, EFCAB9, EFHB, EFHD1, EGF, EGLN1, EHBP1, EIF2AK4, EIF3D, EIF3H, ELAC2, ELF1, ELOA2, ELSPBP1, ENPP4, ENSA, EP400, EPHA3, EPHA5, EPHA6, EPHB3, EPX, ERAP1, ERG28, ERGIC1, ERICH3, ERICH4, ERVK3-1, ERVV-1, ERVV-2, ERVW-1, ESPNL, ETFDH, ETNK2, EXD1, EXOC1, EXOC3L1, EXOSC6, EXPH5, EYA1, F11, FABP1, FABP3, FABP4, FABP9, FAM168B, FAM170A, FAM171A2, FAM171B, FAM180A, FAM187A, FAM187B, FAM209A, FAM209B, FAM222A, FAM222B, FAM237A, FAM240A, FAM241B, FAM24A, FAM8A1, FANCI, FASTKD1, FBRS, FBXO24, FBXO28, FBXO46, FBXW10, FBXW12, FBXW4, FBXW7, FCER2, FCGR2A, FCMR, FCN1, FCN2, FDPS, FEM1B, FEZF2, FFAR1, FFAR3, FGA, FGD5, FGF13, FGF2, FGFR2, FGGY, FGL2, FHDC1, FHIP2B, FHIT, FIG4, FIGNL1, FKBP6, FKBP9, FLAD1, FLRT3, FLVCR1, FMN2, FMO2, FNDC9, FOXA2, FOXD1, FOXD4L1, FOXP1, FRG2B, FRG2C, FRMD5, FRMD6, FSHR, FTMT, FUBP3, FUT2, FUT5, FZD3, G6PC1, GAB4, GABRA1, GABRP, GABRR1, GAL3ST1, GALC, GALNT9, GANAB, GARIN6, GAS7, GC, GCC1, GCG, GCNT3, GCNT7, GCSAML, GDAP1L1, GDF2, GDPD1, GEMIN5, GFI1, GFRAL, GGCT, GH1, GIMAP2, GIMAP4, GIMAP6, GIMAP8, GJA3, GK2, GK5, GLDN, GLT8D1, GLYATL2, GMIP, GML, GNA12, GNB5, GNLY, GNPDA1, GNRH2, GORAB, GP2, GPAT3, GPHB5, GPLD1, GPN1, GPR141, GPR151, GPR174, GPR33, GPR45, GPR61, GPR75-ASB3, GPRC5C, GPRIN1, GPX8, GRAMD1A, GRAMD4, GREB1, GRIA1, GRIA2, GRIK2, GSTA5, GSTZ1, GSX1, GTF2H3, GTF3C3, GTF3C6, GTSF1, GUCA2A, GUCY2C, GYPA, GZF1, GZMB, H1-1, H1-2, H1-7, H2AC1, H2AJ, H2BC1, H2BW1, H2BW2, H3-5, H4C4, H4C6, H4C7, HAPLN4, HARS1, HAS1, HAUS6, HAX1, HBE1, HCAR2, HCLS1, HDAC9, HDC, HDHD5, HEATR4, HEMGN, HERPUD1, HEXB, HEXD, HID1, HIGD1B, HINT3, HNF4A, HNRNPCL1, HNRNPM, HOXA2, HOXA3, HOXB1, HOXB6, HOXB8, HOXC13, HOXD10, HOXD12, HOXD4, HPGDS, HPS1, HPSE2, HRG, HS3ST5, HSD17B12, HSD17B6, HSD3B2, HSF2BP, HSPA4L, HSPB9, HTN1, HTN3, HYAL4, ICOS, IDNK, IFNA1, IFNA10, IFNA14, IFNA7, IFNB1, IFNL1, IFNL2, IFNL3, IFNL4, IFNW1, IFRD1, IFT122, IFT172, IGF1, IGFL1, IGFL4, IGSF22, IL10, IL15RA, IL17A, IL17C, IL17F, IL19, IL1R2, IL2, IL22, IL23R, IL2RA, IL2RB, IL3, IL33R, IL36B, IL38, INMT, INPP5E, INPP5J, INSC, INSL3, IQCF5, IQCF6, IRF8, ISL2, ISOC2, IST1, ISYNA1, ITCH, ITGA11, ITGA2B, ITGAD, ITGAE, ITK, ITLN2, IVD, IZUMO3, JAK3, JAKMIP2, JAML, JCAD, JPH4, KANSL2, KBTBD12, KCNA10, KCNG1, KCNG2, KCNH1, KCNIP3, KCNIP4, KCNJ15, KCNJ18, KCNJ9, KCNK16, KCNK18, KCNMB2, KCNMB3, KCNQ3, KCNV1, KCTD3, KDR, KIAA1143, KIDINS220, KIF19, KIF21B, KIF2B, KIFBP, KLC3, KLF14, KLHL1, KLHL3, KLHL30, KLHL35, KLHL5, KLK10, KLK4, KLK7, KLKB1, KPRP, KRABD1, KRABD2, KRT1, KRT25, KRT26, KRT3, KRT34, KRT35, KRT38, KRT4, KRT5, KRT6B, KRT6C, KRT7, KRT73, KRT74, KRT75, KRT77, KRT78, KRT84, KRT85, KRT86, KRT9, KRTAP10-2, KRTAP10-8, KRTAP13-1, KRTAP13-2, KRTAP15-1, KRTAP19-2, KRTAP20-3, KRTAP21-1, KRTAP23-1, KRTAP26-1, KRTAP27-1, KRTAP5-9, KRTAP7-1, KRTAP8-1, KSR1, KYAT1, KYNU, L3MBTL4, LACRT, LALBA, LAMB1, LAMB4, LAMC3, LBP, LCE3D, LCE6A, LCN8, LCP2, LEF1, LEKR1, LELP1, LEO1, LEP, LEPROTL1, LHFPL7, LHX3, LHX8, LIAT1, LIG4, LINGO1, LIX1, LMAN1, LMBRD1, LMNA, LMO3, LMOD2, LPL, LPO, LRFN1, LRIF1, LRIT3, LRPPRC, LRRC18, LRRC31, LRRC37A3, LRRC39, LRRC53, LRRC7, LRRC72, LRRC73, LRRIQ1, LSM11, LSM12, LSP1, LTF, LTK, LY6D, LY9, LYLDT1, LYPD1, LYPD3, LYPD6B, LYRM7, MACROD2, MAGEA11, MALRD1, MAMDC4, MAN2B1, MAPK10, MAPK14, MARCO, MARCOL, MBD3L1, MC2R, MDGA2, ME3, MEA1, MED17, MED28, MEN1, MEP1A, MEPE, METTL23, MFN2, MGAT1, MGAT4B, MIER3, MIGA2, MINAR2, MISO1, MISP3, MKRN2OS, MKRN3, MLANA, MLN, MMP21, MMRN1, MOBP, MORC1, MORN2, MPEG1, MPL, MPP7, MRC1, MREG, MRGPRD, MRGPRE, MRI1, MRPL22, MS4A10, MS4A13, MS4A18, MS4A4E, MS4A5, MS4A6A, MS4A7, MSANTD3-TMEFF1, MSR1, MTFR2, MTHFD2, MTHFS, MTIF2, MTOR, MUC15, MUC3A, MUCL1, MVB12A, MX1, MYBPC1, MYBPHL, MYF6, MYH1, MYH13, MYH14, MYH8, MYH9, MYL4, MYL9, MYO18B, MYO1F, MYOZ3, MYRFL, NAA11, NAALADL1, NABP1, NACA, NANS, NAPA, NASP, NBN, NCAM2, NCAPH, NCKAP5, NCOA6, NDUFB7, NEB, NEDD4L, NEIL2, NEK3, NEK9, NET1, NFASC, NFIL3, NFS1, NHERF4, NHLH2, NIPA2, NKAIN2, NKX3-1, NLRP11, NLRP13, NLRP3, NLRP4, NLRP5, NLRP8, NMD3, NME6, NMUR2, NOBOX, NOL4, NOP16, NOPCHAP1, NOS1, NOX4, NOX5, NPC1L1, NPEPPS, NPHS1, NPIPB15, NPR3, NPSR1, NR1H4, NR2F1, NRAS, NRG4, NSL1, NT5C, NT5E, NTM, NTRK3, NUBPL, NUDT17, NUGGC, NUPR2, NXPE4, NXPH2, OAS3, OBP2A, OC90, ODAD3, OLAH, OOSP1, OOSP2, OPN5, OR10G7, OR10G8, OR10G9, OR10H1, OR10H2, OR10J4, OR10K1, OR10Q1, OR10T2, OR10V1, OR10Z1, OR11G2, OR11L1, OR13C5, OR13C8, OR13F1, OR14A16, OR14C36, OR1B1, OR1G1, OR1I1, OR1J2, OR1K1, OR1L1, OR1L3, OR1L6, OR1N1, OR2A12, OR2A14, OR2A2, OR2B2, OR2F2, OR2G3, OR2G6, OR2L13, OR2L2, OR2L8, OR2M5, OR2T10, OR2T33, OR2T8, OR2V2, OR2Z1, OR3A3, OR4D11, OR4D2, OR4E1, OR4K1, OR4M1, OR4N2, OR4Q2, OR51I2, OR5A1, OR5AC2, OR5B3, OR5C1, OR5D18, OR5F1, OR5K2, OR5L2, OR5M1, OR6B1, OR6C3, OR6C70, OR6C75, OR7D2, OR7E24, OR7G2, OR8B3, OR8B8, OR8I2, OR8J3, OSBPL1A, OSTN, OVCH1, OXER1, OXLD1, P3H2, PABPC3, PABPC4L, PACRGL, PANK3, PAPPA2, PARP15, PARS2, PATE3, PAX3, PBOV1, PCDHB2, PCDHGA10, PCDHGA7, PCK1, PDCD2, PDE12, PDE6C, PDHA1, PDHA2, PECR, PEG3, PELI1, PEMT, PET117, PEX19, PGBD4, PGBD5, PGK2, PGLYRP1, PGR, PHACTR1, PHF20, PIGB, PIGBOS1, PIGR, PIK3C2A, PIK3C2B, PIK3C2G, PIK3CG, PIK3R5, PINLYP, PIRT, PIWIL2, PIWIL3, PIWIL4, PKD2L2, PKHD1L1, PLA2G4B, PLA2G4F, PLAAT5, PLEK, PLEKHA5, PLEKHG7, PLG, PLPBP, PLPPR4, PLSCR2, PLXNB3, PMFBP1, PMP2, PMPCA, PNKP, PNLIPRP1, PNN, PNPLA5, PNPLA6, PNPT1, POLE3, POLH, POLR2F, POM121, PON1, PON3, POTEC, POTEH, POTEJ, POU1F1, POU6F2, PPARGC1A, PPARGC1B, PPBP, PPDPFL, PPEF1, PPFIA2, PPFIA4, PPIAL4G, PPIE, PPM1A, PPM1E, PPM1L, PPP1R14D, PPP1R2B, PPP1R3D, PPP3R2, PPP4R2, PRAC2, PRAMEF12, PRAMEF17, PRAMEF19, PRAMEF2, PRAMEF20, PRAMEF6, PRAP1, PRDM13, PRDM15, PRDM2, PRKAB1, PRKACG, PRKCQ, PRMT3, PROM2, PRP4K, PRPF19, PRPF3, PRPSAP2, PRR20A, PRR23A, PRRT1B, PRSS16, PRSS21, PRSS50, PRSS53, PRSS57, PRSS8, PRXL2A, PSG11, PSKH2, PSMA8, PSMB4, PSMB5, PSMC1, PSMG4, PSPN, PSTK, PTGER1, PTK2B, PTPDC1, PTPN2, PTPN23, PTPN3, PTPRN, PUS1, PYDC2, PYHIN1, QPRT, RAB13, RAB14, RAB21, RAB23, RAB3B, RAB3D, RAB44, RAB8A, RABIF, RAC2, RACGAP1, RAD23A, RAD54B, RAF1, RAG2, RALGDS, RAMP2, RAMP3, RANBP2, RANBP6, RARRES2, RASAL1, RASSF8, RASSF9, RBKS, RBM12B, RBM15B, RBM44, RBM47, RBMS2, RBP2, RD3L, RDH16, REG1A, REG4, RETN, RFPL4A, RFX4, RGL4, RGS20, RGS21, RGS22, RHBDF2, RHBG, RIN2, RIPOR3, RIPPLY2, RLBP1, RMDN1, RMDN2, RNASE1, RNASE12, RNASE13, RNF130, RNF133, RNF148, RNF175, RNF185, RNF2, RNF212B, RNF220, RNF25, RNF26, ROBO1, ROBO2, RORB, RORC, RPL10L, RPL17-C18orf32, RPL18A, RPL19, RPL26L1, RPL27, RPRD2, RPS6KA2, RPS6KC1, RRP1, RRP12, RSPH3, RTF2, RTKN, RTN1, RTN4IP1, RUFY3, RUSC2, RYK, S100A7A, S100Z, SAAL1, SACK1B, SAGE1, SAMSN1, SAP30BP, SART1, SASH3, SATB2, SAV1, SAXO5, SCARA5, SCGB1A1, SCGB3A2, SCIN, SCML4, SCN11A, SCN1A, SCN2B, SCNN1B, SDHAF4, SEC16B, SEC23IP, SEC24C, SELENOT, SEMA3E, SEMA4F, SENP8, SEPTIN1, SEPTIN2, SERPINA11, SERPINA12, SERPINA3, SERPINA4, SERPINB10, SERPINB13, SERPINB4, SERPIND1, SERPINE3, SERPINI2, SEZ6, SFI1, SFT2D1, SFTPA2, SFTPC, SGO1, SH3GL2, SH3GL3, SH3TC1, SHC3, SHOC1, SIGLEC10, SIGLEC11, SIGLEC12, SIGLEC14, SIGLEC5, SIGLEC9, SIPA1L2, SIRPG, SKIL, SLC10A2, SLC10A5, SLC12A1, SLC12A6, SLC13A3, SLC15A2, SLC17A1, SLC17A3, SLC17A8, SLC22A1, SLC22A16, SLC22A6, SLC22A9, SLC24A2, SLC24A4, SLC25A16, SLC25A2, SLC25A21, SLC25A31, SLC25A41, SLC25A46, SLC25A52, SLC26A7, SLC28A1, SLC28A3, SLC30A8, SLC34A1, SLC34A2, SLC36A3, SLC38A1, SLC38A4, SLC39A13, SLC3A1, SLC45A4, SLC5A1, SLC5A11, SLC5A12, SLC68A1, SLC6A11, SLC6A16, SLC9C2, SLCO2B1, SLITRK3, SLMAP, SLPI, SLURP1, SMCO4, SMIM17, SMIM24, SMIM26, SMIM28, SMIM43, SMOC1, SMOX, SMYD1, SMYD3, SNAPIN, SNRNP27, SNRNP35, SNRNP40, SNRPN, SNTG1, SNURF, SOCS6, SOHLH2, SOX13, SPARCL1, SPATA31C2, SPATA31F1, SPATA46, SPATA6, SPCS1, SPDYA, SPINK2, SPINK7, SPINK8, SPINK9, SPINT4, SPRR1A, SPRR1B, SPRR2B, SPRR2F, SPRYD4, SPZ1, SRD5A2, SRRT, SRSF11, SRSF3, SS18L2, SSR3, SSTR4, SSUH2, SSX5, ST6GAL1, ST7, ST8SIA3, ST8SIA5, STAB2, STAC2, STAMBP, STAP1, STARD7, STATH, STEAP1B, STK32A, STMP1, STON1-GTF2A1L, STPG1, STRIP2, STX12, STXBP2, SULT1A1, SULT2B1, SULT4A1, SUOX, SUPT20H, SV2A, SV2B, SVOP, SYCN, SYN3, SYS1, SYT10, SYT5, SYT7, SYTL2, TAAR1, TAAR2, TAAR9, TAB1, TACR3, TACSTD2, TAF1L, TAF5, TAFA4, TAL2, TARDBP, TARP, TAS1R2, TAS2R38, TAS2R5, TATDN1, TBC1D31, TBC1D32, TBCK, TBX15, TBX21, TBX5, TC2N, TCF23, TCF7L2, TCHH, TCL1A, TCP10L, TDRD1, TEK, TENM2, TERB2, TERF1, TET3, TEX101, TEX22, TEX264, TEX47, TEX50, TEX51, TEX9, TFAM, TGM4, TGM5, THAP5, THBS4, THNSL2, TIGD2, TIGIT, TKTL2, TLL1, TLR4, TLX2, TM2D1, TMC1, TMCC2, TMEM117, TMEM181, TMEM182, TMEM184C, TMEM204, TMEM207, TMEM210, TMEM215, TMEM229B, TMEM236, TMEM238L, TMEM253, TMEM273, TMEM89, TMEM97, TMOD1, TMPRSS11B, TMPRSS12, TMPRSS3, TMPRSS7, TNFRSF21, TNFSF14, TNFSF4, TNN, TNNI3K, TNR, TOP2A, TOP6BL, TOPAZ1, TOPBP1, TOPORS, TOR1A, TP53BP1, TP53TG3D, TPH1, TPPP2, TPRG1, TPST1, TPTE2, TRABD, TRAK1, TRAPPC2L, TRDN, TRIM29, TRIM49B, TRIM55, TRIM60, TRIM61, TRIM64B, TRIM77, TRIR, TRPM8, TRPV1, TRUB2, TSGA10, TSPAN13, TSPO, TSPO2, TSSK1B, TSSK2, TTC17, TTLL2, TTR, TTYH2, TUBA4A, TUBB1, TUBB4A, TUBGCP2, TUBGCP3, TVP23A, TXNL4B, TYSND1, U2AF2, UBA52, UBAP2, UBE2R2, UBE3A, UBE4A, UBXN1, UGP2, UGT1A1, UGT1A10, UGT1A3, UGT1A4, UGT1A5, UGT2B28, UGT2B4, UNC5CL, UNC5D, UNG, UPK1A, UQCRC1, USH2A, USP21, USP29, USP44, UTS2B, VAC14, VAT1, VIP, VIPR2, VN1R1, VN1R2, VN1R4, VNN1, VNN2, VPS35L, VPS36, VPS51, VWA3B, VWA5B2, WBP1L, WDR36, WDR4, WDR41, WDR62, WDR64, WDR70, WDR72, WDR83, WFDC12, WFDC2, WFDC6, WFDC8, WFDC9, WIPF2, WNT8B, WRAP53, XCR1, XIRP1, XPNPEP3, XRCC1, XRN1, XRN2, YEATS2, YIPF3, YTHDC2, ZAP70, ZBED6, ZBP1, ZBTB18, ZBTB43, ZBTB45, ZC3H11B, ZC3H14, ZCCHC4, ZCWPW1, ZDHHC17, ZFAND1, ZFHX4, ZFPL1, ZGPAT, ZIC1, ZIM3, ZMAT4, ZNF124, ZNF160, ZNF169, ZNF208, ZNF211, ZNF235, ZNF254, ZNF334, ZNF34, ZNF35, ZNF37A, ZNF43, ZNF44, ZNF440, ZNF445, ZNF490, ZNF492, ZNF513, ZNF546, ZNF560, ZNF599, ZNF610, ZNF611, ZNF624, ZNF684, ZNF722, ZNF723, ZNF726, ZNF735, ZNF738, ZNF814, ZNF862, ZNF879, ZNHIT2, ZP1, ZPLD1, ZSCAN1, ZSCAN16, ZSCAN31, ZSCAN5A, ZSCAN5C, ZYG11A
Column: NIHMS2136570-supplement-Table_S3.xlsx-Hypomethylation-Unnamed_2

Paper: PMC12834227 (part 1 of 6)
